Source: Rummagene, which extracts columns of genes from supplementary tables. Genes are given as human symbols even where the study used another organism, and not in the table's order.

Genes (16): CNOT4, CCNL2, GSTM2, SRSF1, DOCK5, PTK2, RBPJ, BCAR1, PLAUR, TRIM43, SMC3, NOTCH3, EIF4EBP1, CUL4B, INO80, FGFRL1
Column: pbio.3001207.s026.csv--hgnc_symbol
Caption: interface regions. Genes in which these variants reside may be putative driver genes (see **S4 Data**)  Proteins enriched in COSMIC noncancer gene variants at protein–protein interaction sites.(CSV)  Click here for additional data file

Paper: PMC8110273
